Gene lists read by software from the paper's tables and supplementary files (Rummagene). Names were converted to human gene symbols, whatever the organism studied; row order is not kept.

Genes (5): C2, C3, C4A, C5, C6
Column: 12909_2023_Article_4893.nxml--Unnamed_0
Caption: environmental factors” subscale and the “Culture of safety” subscale was above the threshold. Table **5**  Intercorrelations among the H-PEPSS Subscales (N = 449)C1C2C3C4C5C6Total

Paper: PMC10688088
